Paper: PMC4416191 (part 13 of 15)
Gene lists read by software from the paper's tables and supplementary files (Rummagene). Names were converted to human gene symbols, whatever the organism studied; row order is not kept.

Column: 1471-2164-16-S4-S1-S5.xlsx-core_pairs_LAML-ceRNA1
Genes (2179): AARS1, AASDHPPT, ABAT, ABCA1, ABCA3, ABCA8, ABCD3, ABCE1, ABCF1, ABCG2, ABHD10, ABHD11, ABHD3, ABHD4, ABI1, ABITRAM, ABL1, ABLIM1, ACAA2, ACACA, ACAD8, ACADM, ACAT1, ACAT2, ACBD3, ACLY, ACO1, ACP1, ACP2, ACSBG1, ACSL1, ACSL3, ACTMAP, ACTN1, ACTR1A, ACTR1B, ACTR2, ACTR6, ACVR1, ACYP2, ADA2, ADAM9, ADD1, ADD3, ADGRA3, ADGRB3, ADGRG1, ADGRL3, ADGRL4, ADH5, ADI1, ADIPOR2, ADM, ADNP, ADNP2, ADPGK, ADSS2, AFTPH, AGK, AGL, AGO1, AGPAT1, AGPAT5, AHCY, AHCYL1, AHR, AK1, AK2, AKAP11, AKAP12, AKTIP, ALCAM, ALDH3A2, ALDH7A1, ALG6, ALG9, ALKBH1, AMD1, AMFR, AMOTL2, AMPD2, ANK2, ANKMY2, ANKRA2, ANKRD10, ANKRD11, ANKRD17, ANKRD27, ANKRD46, ANKRD49, ANKRD6, ANOS1, ANP32E, ANXA4, ANXA6, ANXA7, AOPEP, AP1G1, AP1S2, AP2A2, AP2B1, AP2M1, AP3D1, AP3M2, AP3S2, APBA2, APH1A, APLP2, APMAP, APOLD1, APP, APPBP2, APPL1, APPL2, APTX, AQP1, AQP4, ARCN1, AREL1, ARF1, ARF3, ARF6, ARFGAP3, ARFIP2, ARHGAP12, ARHGAP17, ARHGAP29, ARHGAP5, ARHGEF18, ARHGEF2, ARHGEF3, ARHGEF6, ARHGEF7, ARID1A, ARID5B, ARL1, ARL4A, ARL4C, ARL5A, ARMC1, ARMCX3, ARNT2, ARPC1A, ARPC3, ARPC4, ARPC5L, ASAH1, ASCC3, ASH2L, ASRGL1, ASTN1, ASXL2, ATF1, ATF3, ATG12, ATG5, ATP10D, ATP1A2, ATP1B2, ATP2A2, ATP2B1, ATP2B4, ATP2C1, ATP5MJ, ATP6V0E1, ATP6V0E2, ATP6V1A, ATP6V1B2, ATP6V1D, ATP6V1E1, ATP6V1G2, ATP9A, ATRX, ATXN1, ATXN10, ATXN2, AUH, AUTS2, AZIN1, B3GAT1, B4GALT5, BACE1, BAG1, BAG5, BAMBI, BASP1, BAZ1B, BAZ2B, BBS1, BBS10, BBS4, BCAS2, BCKDK, BCL10, BCL2L13, BCL6, BCL7B, BCLAF1, BDH2, BECN1, BET1, BEX4, BFAR, BID, BIN1, BIRC2, BLCAP, BLMH, BMAL1, BMERB1, BMI1, BMPR1A, BNIP3, BPGM, BPTF, BRD2, BRD3, BRD4, BSCL2, BSDC1, BTAF1, BTBD1, BTBD3, BUB3, BZW1, C11orf58, C11orf68, C1D, C1S, C1orf174, C1orf216, C2CD5, C2orf42, C3AR1, C5orf15, C5orf22, C6orf120, C6orf62, C8orf33, C9orf78, CA12, CA2, CAAP1, CAB39, CACYBP, CADM1, CALCOCO2, CALD1, CALM1, CALM3, CALR, CALU, CAMLG, CAMSAP2, CAND1, CANT1, CANX, CAP2, CAPRIN1, CAPRIN2, CAPZA1, CAPZA2, CAPZB, CARHSP1, CASC3, CASD1, CASK, CASP3, CAST, CAT, CAV1, CAVIN1, CBFB, CBR4, CBS, CBX1, CBX3, CBX5, CBX6, CBY1, CCDC28A, CCDC47, CCDC59, CCDC86, CCDC92, CCL2, CCN1, CCN2, CCNB1, CCNC, CCND2, CCND3, CCNG1, CCNL1, CCT6A, CD151, CD163, CD164, CD2BP2, CD302, CD44, CD46, CD47, CD53, CD58, CD59, CD83, CD93, CDC23, CDC25B, CDC42, CDC42BPA, CDC50A, CDH11, CDH2, CDIPT, CDK2AP2, CDKN1A, CDKN1B, CDKN2AIP, CDS2, CDV3, CDYL, CEBPG, CELSR2, CENPF, CENPU, CEP170, CEP350, CEP57, CEP68, CEPT1, CERK, CERT1, CES2, CHCHD3, CHCHD7, CHD1, CHD9, CHFR, CHL1, CHMP1B, CHMP2B, CHMP7, CHORDC1, CHST10, CHST12, CHST2, CHSY1, CIAO1, CIAPIN1, CIRBP, CISD1, CKAP2, CKAP4, CKS1B, CLASP1, CLASP2, CLCN3, CLDND1, CLEC2B, CLIC4, CLINT1, CLIP2, CLK4, CLN5, CLSTN1, CMTM6, CNDP2, CNIH1, CNOT2, CNOT7, CNOT8, CNP, CNTNAP1, COASY, COBL, COG2, COG5, COIL, COL1A2, COL3A1, COL4A1, COL4A2, COL4A5, COL5A2, COL6A3, COLEC12, COLGALT2, COMMD10, COMMD3, COMMD8, COMMD9, COMT, COPA, COPS2, COPS4, COPS6, COPS7A, COPS8, COPZ1, COQ10B, COQ2, COQ9, CORO1C, CORO2B, COTL1, COX11, COX7A2L, CP, CPD, CPNE1, CPNE3, CPSF4, CPSF6, CRBN, CREB3L2, CREBL2, CREG1, CRIM1, CRK, CRLF3, CRMP1, CRNKL1, CROT, CRTC3, CRY1, CRYZ, CRYZL1, CS, CSDE1, CSE1L, CSF1R, CSK, CSNK1A1, CSNK1D, CSNK1E, CSNK1G2, CSNK2A1, CSNK2A2, CSRP1, CSTF3, CSTPP1, CTBP2, CTCF, CTDSP1, CTDSP2, CTNNA1, CTNNA2, CTNNBIP1, CTNND1, CTNND2, CTR9, CTSA, CTSK, CTSO, CTSS, CUL1, CUL2, CUL3, CUL4A, CUL5, CX3CR1, CXADR, CXCL10, CXCL14, CXCR4, CYB5A, CYB5B, CYB5R1, CYB5R4, CYBC1, CYBRD1, CYFIP2, CYP51A1, CYREN, CYRIB, CZIB, DAAM1, DAAM2, DAB2, DAG1, DAP, DAP3, DARS1, DAZAP1, DAZAP2, DBF4, DBN1, DCK, DCLK1, DCN, DCP1A, DCP2, DCPH1, DCTD, DCTN4, DCTN6, DCUN1D1, DDB1, DDHD2, DDIT4, DDOST, DDX17, DDX18, DDX21, DDX23, DDX3X, DDX42, DDX46, DDX47, DEGS1, DEK, DELE1, DENND4B, DENR, DEPP1, DERA, DERL1, DERL2, DEXI, DFFA, DHCR24, DHFR, DHRS3, DHX15, DHX40, DIABLO, DIMT1, DKC1, DKK3, DLAT, DLD, DLG5, DLST, DMTF1, DMXL1, DMXL2, DNAAF5, DNAJA2, DNAJA3, DNAJB1, DNAJB14, DNAJB6, DNAJB9, DNAJC15, DNM1L, DNPEP, DOCK4, DOK5, DPF2, DPM2, DPP3, DPP6, DPP8, DPY19L1, DPY19L4, DPYD, DPYSL3, DR1, DSE, DTNA, DTX4, DUSP1, DUSP14, DUSP22, DUSP6, DUT, DVL3, DYNLT3, E2F3, E2F6, EBAG9, ECHDC1, ECM2, EDNRB, EEIG1, EFCAB14, EFEMP1, EFHC1, EFHD1, EFHD2, EFNA1, EFNB2, EFS, EGFR, EGR1, EHBP1, EHD4, EI24, EID1, EIF1AX, EIF2AK1, EIF2AK3, EIF2S1, EIF2S2, EIF3A, EIF3B, EIF3J, EIF4B, EIF4E, EIF4EBP2, EIF4H, EIF5, EIF5B, ELAVL1, ELF1, ELMO1, ELMO2, ELOA, ELOB, ELOC, ELOVL1, EMC1, EMC8, EMP1, ENAH, ENC1, ENDOD1, ENO2, ENTPD6, ENTR1, ENY2, EP300, EPAS1, EPB41L2, EPCIP, EPHA4, EPM2AIP1, EPS15, EPS8, ERBIN, ERGIC2, ERLIN2, ERP29, ESF1, ETF1, ETFRF1, ETV5, EVI2A, EVI2B, EXOC1, EXT2, EXTL2, EZH2, F13A1, F2R, F3, F8, FADD, FADS1, FADS2, FAM107A, FAM111A, FAM120A, FAM131A, FAM222B, FAM32A, FAM53C, FAM89B, FAM8A1, FARP1, FBXL12, FBXL5, FBXL7, FBXO21, FBXO28, FBXO3, FBXO34, FBXO9, FBXW11, FBXW2, FCGR2A, FCGRT, FCHSD2, FDFT1, FDX1, FEM1C, FEN1, FEZ2, FHL1, FILIP1L, FIP1L1, FJX1, FKBP1A, FLNC, FLOT1, FMR1, FN1, FN3KRP, FNBP1, FNBP1L, FNBP4, FNDC3A, FNDC3B, FOS, FOXG1, FOXO1, FRYL, FSCN1, FSTL1, FTO, FUBP3, FUCA1, FUS, FUT8, FXR1, FZD3, FZD7, G3BP1, G3BP2, GAB2, GABBR1, GADD45A, GAL3ST4, GALNS, GALNT1, GALNT7, GANAB, GAPVD1, GARRE1, GATAD1, GATAD2A, GATD3, GATM, GBE1, GBP1, GBP2, GCA, GCC2, GCLC, GCLM, GDI1, GDI2, GEM, GET1, GFAP, GFPT2, GGA1, GGNBP2, GGPS1, GHITM, GID8, GIMAP4, GINS1, GIPC1, GLB1, GLDC, GLG1, GLIPR1, GLRX, GLRX5, GLUD1, GMFB, GMNN, GNA12, GNAI2, GNAI3, GNB1, GNG12, GNG4, GNPDA1, GNS, GOLGA4, GOLGA5, GOLGA8A, GOLGB1, GOLM1, GOLPH3, GOLPH3L, GOLT1B, GORASP1, GORASP2, GOSR1, GOT1, GOT2, GPATCH8, GPBP1L1, GPD1L, GPI, GPKOW, GPNMB, GPR137B, GPR19, GPR37, GPRASP1, GPRC5B, GPX3, GPX7, GRAMD2B, GRB10, GRB2, GRIA2, GRPEL1, GRSF1, GSDME, GSK3B, GSPT1, GSPT2, GSTA4, GSTM3, GTF2A2, GTF2B, GTF2E1, GTF2E2, GTF2H1, GTF2H5, GTF2I, GTF3C1, GTF3C2, GYS1, H1-0, H2BC21, HABP4, HACD2, HACD3, HADH, HADHA, HARS1, HCCS, HCLS1, HDAC1, HDAC2, HDAC9, HDDC2, HDGF, HDGFL3, HDHD5, HDLBP, HEATR1, HECA, HECTD3, HEG1, HELZ, HERC2, HGSNAT, HK1, HLA-DPB1, HLTF, HMBOX1, HMGB2, HMGB3, HMGCL, HMGCR, HMGN4, HMOX1, HNRNPA0, HNRNPC, HNRNPDL, HOMER1, HPRT1, HPS5, HRH1, HS1BP3, HS2ST1, HSD17B11, HSDL2, HSPA2, HSPA9, HSPB8, HSPBAP1, HSPH1, HYOU1, IBTK, ICE1, ICE2, ICMT, ID2, ID4, IDH1, IDH3A, IER2, IER5, IFI44L, IFIT5, IFNGR2, IFRD1, IFT57, IGF2BP2, IGF2R, IGFBP3, IGFBP4, IGFBP5, IGSF3, IL10RB, IL13RA1, ILF3, IMPA1, ING3, INHBB, INPP5A, INPP5F, INSIG1, INSIG2, INSM1, IPO9, IQGAP1, IRAK1, IRF9, IRS2, ISOC1, ITFG1, ITGA5, ITGA6, ITGB1BP1, ITM2A, ITM2C, ITPKB, ITPRID2, IVNS1ABP, JADE1, JAG1, JAK1, JAM3, JMJD1C, JOSD1, JPT1, JTB, JUN, JUNB, KANSL2, KBTBD11, KBTBD2, KCMF1, KCNJ16, KCNJ2, KCTD12, KCTD3, KCTD5, KDELR1, KDELR2, KHDC4, KHDRBS3, KHSRP, KIAA0232, KIDINS220, KIF13B, KIF1A, KIF1B, KIF2A, KIF3B, KIF5B, KIF5C, KIFBP, KLC1, KLF10, KLF2, KLF6, KLHDC3, KLHL2, KLHL21, KLHL23, KLHL9, KMT5B, KPNA1, KPNA2, KPNA3, KPNB1, KRAS, KRCC1, KRR1, KRT10, KYAT3, LAGE3, LAMC1, LAMP1, LAMP2, LANCL1, LANCL2, LAPTM5, LARP1, LARS1, LASP1, LBR, LDOC1, LEMD3, LEPROT, LEPROTL1, LETMD1, LHFPL2, LHFPL6, LIMA1, LIMCH1, LIMS1, LITAF, LMAN2L, LMO2, LMO3, LMO4, LPL, LRIG1, LRP1, LRP4, LRPAP1, LRPPRC, LRRC40, LRRC59, LRRC8D, LRRFIP1, LRRTM2, LSAMP, LSG1, LSM1, LSM12, LSM14A, LSM5, LTBP1, LUC7L, LYN, LYPLA1, LYRM1, LYRM2, LYRM4, LYZ, LZTFL1, M6PR, MACF1, MACIR, MACROH2A1, MAD2L1, MAEA, MAFB, MAFF, MAGEF1, MAGI2, MAML1, MAN1C1, MAN2A1, MAN2B2, MANSC1, MAP1LC3B, MAP2, MAP2K1, MAP3K4, MAP4, MAP4K3, MAP4K4, MAP7D1, MAPK1, MAPK10, MAPK6, MAPRE1, MAPT, MARCHF2, MARCHF3, MARCHF6, MARCHF7, MARCKS, MARF1, MARK3, MARK4, MAT2A, MAT2B, MATN2, MBD1, MBD3, MBD4, MBNL1, MBP, MCAM, MCFD2, MCL1, MCM3, MCM6, MCTS1, MCUR1, ME2, MEA1, MED1, MED13, MED17, MED21, MED23, MED27, MED28, MED4, MEGF9, MEIS1, MEIS2, MEN1, MEPCE, METAP1, METAP2, MEX3C, MFHAS1, MFN2, MFSD1, MGAT1, MGLL, MGP, MGRN1, MID1, MID1IP1, MIEF1, MINPP1, MIS12, MKNK1, MKNK2, MKRN1, MKRN2, MLC1, MMD, MMP2, MMUT, MNT, MOAP1, MOB4, MOCS2, MORC3, MOSPD1, MOXD1, MPC1, MPC2, MPDU1, MPDZ, MPHOSPH6, MPP1, MRC2, MREG, MRFAP1L1, MRM2, MRPL11, MRPL15, MRPL17, MRPL19, MRPL22, MRPL24, MRPL34, MRPL35, MRPL42, MRPL49, MRPL57, MRPL9, MRPS10, MRPS11, MRPS14, MRPS16, MRPS18A, MRPS18B, MRPS2, MRPS27, MRPS35, MRTFB, MRTO4, MS4A4A, MS4A6A, MSMO1, MSN, MSRA, MSRB2, MSX1, MTCH2, MTCP1, MTDH, MTERF1, MTHFD2, MTMR1, MTMR2, MTMR4, MTMR6, MTMR9, MTREX, MTUS1, MXI1, MXRA5, MXRA8, MYC, MYCBP2, MYD88, MYH10, MYLK, MYO10, MYO1B, MYO6, NAP1L1, NAP1L3, NAP1L4, NASP, NAT10, NAV2, NBN, NBR1, NCALD, NCAN, NCBP2, NCK2, NCOA1, NCOA6, NCOR1, NDE1, NDEL1, NDN, NDP, NDRG1, NDRG2, NDRG3, NDRG4, NDUFA10, NDUFA5, NDUFA9, NDUFC2, NECAP1, NECAP2, NEDD8, NEDD9, NEK4, NELL2, NETO2, NFASC, NFE2L1, NFIB, NFIL3, NGDN, NGLY1, NIBAN1, NID1, NINJ1, NIPSNAP1, NIPSNAP2, NISCH, NKAPD1, NKRF, NKTR, NKX2-2, NLGN1, NLGN4X, NME4, NOL8, NONO, NOTCH1, NOTCH2, NOVA1, NPC1, NPEPPS, NPLOC4, NPTN, NPTX2, NR2E1, NR2F2, NR3C1, NRAS, NRCAM, NREP, NRIP1, NRN1, NSF, NSFL1C, NSMAF, NSUN5, NT5C2, NT5E, NTRK2, NUAK1, NUCB1, NUDT11, NUDT3, NUDT4, NUP133, NUP153, NUP43, NUSAP1, NXT2, OAZ2, ODR4, OGA, OGDH, OGFOD1, OMG, OPA1, OPTN, ORMDL2, OS9, OSBP, OSBPL11, OSBPL1A, OSBPL8, OSBPL9, OSER1, OSTM1, OTUB1, OXCT1, OXR1, OXSR1, P4HA1, PA2G4, PABPN1, PACSIN2, PADI2, PAF1, PAFAH1B1, PAICS, PAIP1, PAK2, PALLD, PANK2, PAPOLA, PAQR3, PAQR4, PARN, PARP1, PARVA, PAX6, PBK, PBRM1, PBX3, PCDH17, PCDH9, PCLAF, PCM1, PCMT1, PCNP, PCYOX1, PCYOX1L, PDCD10, PDCD6, PDCD6IP, PDE4B, PDE6D, PDE8A, PDE8B, PDGFA, PDGFC, PDGFRA, PDHA1, PDHB, PDHX, PDIA6, PDPN, PDXDC1, PDXK, PDZD2, PEG10, PELI1, PELO, PEPD, PER1, PEX12, PEX19, PEX3, PFKFB3, PFKM, PFKP, PGK1, PGRMC1, PGRMC2, PHB1, PHC1, PHC2, PHF1, PHF11, PHF2, PHF20, PHF21A, PHIP, PHKB, PHLDA1, PID1, PIGK, PIK3R1, PIN4, PINK1, PIP5K1C, PIPOX, PITPNA, PITPNB, PITPNC1, PJA1, PJA2, PKD2, PKIA, PKN2, PLEKHA5, PLEKHB1, PLEKHB2, PLEKHF2, PLLP, PLOD1, PLOD2, PLP1, PLPBP, PLPP1, PLPP3, PLPPR4, PLS3, PLSCR3, PLSCR4, PMM1, PMPCB, PNMA1, PNMA2, PNN, PNO1, PNPO, PNRC1, PNRC2, PODXL, POGK, POGZ, POLA1, POLD3, POLDIP2, POLE3, POLI, POLR2E, POLR2F, POLR2K, POLR3B, POLR3K, POP4, POSTN, POT1, POU3F2, PPA2, PPCS, PPIC, PPID, PPIF, PPM1D, PPME1, PPP1CB, PPP1R10, PPP1R11, PPP1R12A, PPP1R3C, PPP2CA, PPP2CB, PPP2R2A, PPP2R5C, PPP2R5E, PPP3CA, PPP3CB, PPP4R1, PPP6C, PRAF2, PRC1, PRDX3, PREB, PRELID3B, PREPL, PRKACB, PRKAG1, PRKAR1A, PRKAR2B, PRKD1, PRKDC, PRKRA, PRKRIP1, PRNP, PROM1, PROS1, PRPF4, PRPF40A, PRPS1, PRPS2, PRPSAP1, PRPSAP2, PRRC1, PRUNE2, PSAT1, PSD3, PSEN1, PSIP1, PSMA5, PSMD10, PSMD5, PSMD7, PSMD8, PSMD9, PSME3, PSMF1, PSRC1, PTBP1, PTCD3, PTDSS1, PTK2, PTP4A1, PTPA, PTPN11, PTPN13, PTPN4, PTPRE, PTPRF, PTPRK, PTPRM, PTX3, PUM1, PUM2, PUS7, PXDC1, PXDN, PYGB, PYROXD1, QDPR, QKI, R3HDM2, R3HDM4, RAB11A, RAB14, RAB1A, RAB1B, RAB21, RAB22A, RAB2A, RAB3GAP1, RAB3GAP2, RAB40B, RAB4A, RAB5A, RAB5B, RAB5C, RAB7A, RAB8A, RABGAP1, RABGEF1, RACGAP1, RAD1, RAD21, RAD23B, RAF1, RAI14, RALA, RALB, RALBP1, RALGDS, RALY, RANBP2, RANBP6, RANBP9, RAP1A, RAP1GDS1, RAP2A, RAP2B, RAP2C, RASA1, RASSF2, RB1CC1, RBBP4, RBBP6, RBL2, RBM12, RBM15B, RBM22, RBM23, RBM25, RBM26, RBM3, RBM5, RBM7, RBM8A, RBMS1, RBX1, RCAN1, RCAN2, RCBTB1, RCBTB2, RCHY1, RCN1, RCN2, RDH11, RDX, REEP1, REEP5, REPIN1, RER1, RETREG2, RETREG3, RETSAT, REV1, REV3L, RFC2, RFK, RFTN1, RFX5, RGL1, RGPD5, RGS1, RGS19, RGS2, RGS5, RHEB, RHOBTB3, RHOC, RHOQ, RHOT1, RIDA, RIN2, RIOK3, RIOX2, RIT1, RLF, RLIG1, RMDN1, RMI1, RNASEH1, RND3, RNF10, RNF103, RNF11, RNF111, RNF13, RNF138, RNF139, RNF14, RNF24, RNF34, RNF38, RNF4, RNF40, RNF44, RNF7, RNH1, RNPS1, RO60, ROBO1, ROCK1, RPA1, RPA2, RPL28, RPP30, RPS6KA2, RPS6KC1, RRAGA, RRAGD, RRM2, RSAD1, RSBN1, RSL1D1, RSRC1, RSRC2, RSU1, RTCA, RTF2, RTN1, RUBCN, RUFY3, RUSC1, RWDD2B, RYBP, S100PBP, SACM1L, SACS, SAE1, SALL1, SALL2, SAP18, SAP30BP, SAR1A, SAR1B, SART1, SART3, SASH1, SATB1, SATB2, SCAMP1, SCARB2, SCCPDH, SCD, SCG5, SCIN, SCN3A, SCNM1, SCRN1, SDC2, SDC3, SDC4, SDHAF3, SDHC, SDHD, SEC14L1, SEC16A, SEC22B, SEC23A, SEC23B, SEC24A, SEC24B, SEC24C, SEC61A1, SEC63, SEH1L, SELENOT, SEMA5A, SEPHS1, SEPHS2, SEPTIN10, SEPTIN11, SEPTIN8, SEPTIN9, SERBP1, SERINC3, SERP1, SERPINA1, SERPINE1, SERPINH1, SERTAD2, SESN1, SETD1B, SETD3, SETD5, SETX, SF1, SF3A1, SF3A3, SFPQ, SFXN1, SGCB, SGSM2, SH2B3, SH3BGR, SH3BGRL, SH3BP4, SH3BP5, SH3GL1, SH3GLB1, SH3YL1, SHC1, SHMT2, SHOC2, SHQ1, SHROOM2, SHTN1, SIAH1, SIDT2, SINHCAF, SLA, SLBP, SLC11A2, SLC12A7, SLC16A1, SLC1A2, SLC1A4, SLC20A1, SLC24A3, SLC25A12, SLC25A13, SLC25A32, SLC25A36, SLC25A38, SLC25A4, SLC25A44, SLC25A46, SLC26A2, SLC2A1, SLC2A10, SLC30A9, SLC31A1, SLC31A2, SLC35A5, SLC35D2, SLC35E3, SLC38A1, SLC39A1, SLC39A14, SLC39A6, SLC4A4, SLC6A1, SLC7A5, SLC9A6, SLTM, SMAD1, SMAD2, SMAD4, SMARCA4, SMARCA5, SMARCC2, SMARCE1, SMC4, SMC5, SMC6, SMIM7, SMNDC1, SMS, SMURF2, SMYD2, SNAP25, SNAP29, SNN, SNRK, SNRPB2, SNRPD1, SNRPD3, SNRPE, SNU13, SNW1, SNX10, SNX11, SNX19, SNX2, SNX27, SNX4, SNX5, SNX6, SOBP, SOCS2, SOD2, SORD, SORL1, SOX11, SOX2, SOX4, SOX9, SP3, SPAG9, SPART, SPECC1L, SPEN, SPG21, SPG7, SPIN1, SPOCK1, SPOP, SPRY1, SPRY2, SPRY4, SPTLC1, SPTSSA, SQSTM1, SRP19, SRP72, SRPK2, SRPRA, SRPRB, SRR, SS18L1, SS18L2, SSBP2, SSPN, SSR1, SSR3, SSRP1, ST13, STAG1, STAG2, STAM, STAMBP, STAT1, STAT3, STAU1, STEAP3, STK17A, STK24, STK25, STK38L, STK39, STMN1, STOM, STON1, STX12, STX18, STXBP1, SUCLG2, SUCO, SUMO1, SUMO3, SUPT16H, SUPT4H1, SUPT7L, SUSD6, SUZ12, SV2A, SWAP70, SYF2, SYNCRIP, SYNE2, SYNGR2, SYNJ2BP, SYPL1, SYT11, TAF11, TAF2, TAF7, TAGLN2, TANK, TAOK3, TAPBP, TARDBP, TASOR, TASOR2, TATDN2, TAX1BP1, TBC1D15, TBC1D9B, TBK1, TBL2, TCAF1, TCERG1, TCF4, TCFL5, TCIM, TCTA, TCTN3, TDG, TENM4, TENT5A, TERF2, TEX2, TEX261, TFB2M, TFE3, TFRC, TGFBI, TGIF1, TGOLN2, THAP11, THAP12, THBS2, THOC2, THTPA, THUMPD1, THY1, TIA1, TIGAR, TIMM17A, TIMP2, TIMP3, TIPARP, TIPRL, TJP1, TJP2, TLCD3A, TM4SF1, TM9SF3, TMBIM1, TMBIM4, TMCO1, TMED2, TMED5, TMED7, TMEM100, TMEM106B, TMEM109, TMEM123, TMEM127, TMEM131, TMEM135, TMEM14A, TMEM165, TMEM168, TMEM176A, TMEM184B, TMEM230, TMEM248, TMEM255A, TMEM33, TMEM41B, TMEM43, TMEM47, TMEM50A, TMEM50B, TMEM70, TMEM87A, TMEM97, TMEM9B, TMOD1, TMT1A, TNFAIP6, TNFRSF21, TNIK, TNIP1, TNIP2, TNKS2, TNPO1, TNS3, TOB1, TOB2, TOMM20, TOMM70, TOP1, TOP2A, TOPBP1, TOPORS, TOR1A, TOR1AIP1, TOR1B, TP53BP2, TPCN1, TPD52, TPD52L2, TPGS2, TPM4, TPP1, TPP2, TPR, TPST2, TRAK2, TRAM1, TRIAP1, TRIB1, TRIB2, TRIM13, TRIM2, TRIM22, TRIM27, TRIM33, TRIM37, TRIM44, TRIM8, TRIM9, TRIOBP, TRPS1, TSC1, TSC22D3, TSEN34, TSFM, TSLIG3A, TSN, TSNAX, TSPAN12, TSPAN13, TSPAN14, TSPAN31, TSPAN6, TSPYL1, TSPYL4, TTC13, TTC19, TTC4, TUFM, TUT7, TWF1, TXLNA, TXN2, TXNDC15, TXNIP, TXNL4A, TXNRD1, UBAP1, UBAP2, UBE2A, UBE2B, UBE2D2, UBE2D3, UBE2G1, UBE2H, UBE2L3, UBE2L6, UBE2N, UBE2Q1, UBE2V2, UBE2W, UBE2Z, UBE3A, UBE3C, UBE4A, UBL3, UBN1, UBP1, UBR5, UFD1, UFL1, UFM1, UGDH, UNC119B, UNG, UPF3A, UQCC1, UQCRB, URI1, URM1, USO1, USP10, USP13, USP14, USP16, USP22, USP25, USP3, USP33, USP34, USP47, USP7, USP8, USP9X, UTP14C, UXS1, VAMP3, VAPA, VAPB, VAT1, VCAM1, VCAN, VCP, VDAC1, VEGFA, VEZF1, VGLL4, VPS13C, VPS26A, VPS37B, VPS37C, VPS4A, VPS4B, WAC, WASF1, WASF3, WASHC4, WASHC5, WBP1L, WBP2, WDR1, WDR26, WDR3, WDR41, WDR45B, WDR47, WDR7, WDR73, WDR82, WEE1, WFS1, WIPF2, WIPI1, WIPI2, WNK1, WNT5A, WSB1, WSB2, WSCD1, WTAP, WWC3, XKR8, XPC, XPO1, XRCC5, YARS1, YBX3, YEATS2, YES1, YIPF5, YIPF6, YKT6, YLPM1, YME1L1, YRDC, YTHDC1, YTHDF1, YTHDF2, YTHDF3, ZBTB11, ZBTB20, ZBTB35, ZBTB38, ZBTB5, ZC3H11A, ZC3H14, ZC3HAV1, ZCCHC10, ZCCHC8, ZDHHC14, ZDHHC7, ZEB1, ZFAND3, ZFAND5, ZFP36L1, ZFYVE16, ZFYVE21, ZHX2, ZIC1, ZKSCAN1, ZMAT3, ZMIZ1, ZMPSTE24, ZMYM3, ZMYM4, ZMYND11, ZNF12, ZNF140, ZNF146, ZNF148, ZNF195, ZNF22, ZNF292, ZNF302, ZNF331, ZNF395, ZNF43, ZNF544, ZNF562, ZNF587, ZNF611
